Source: Rummagene, which extracts columns of genes from supplementary tables. Genes are given as human symbols even where the study used another organism, and not in the table's order.

Genes (462): AASDH, ACACA, ADAMTS6, ADGRL4, AIFM1, ALX1, AMER2, AMPH, ANKRD1, ANKRD12, ANKRD36C, ANKRD50, ANXA1, APBA1, APLNR, APPBP2, ARFIP1, ARHGAP11A, ARHGAP18, ARHGAP32, ARHGEF26, ARHGEF28, ARMC2, ARNT, ARRB1, ARRDC3, ASDURF, ASXL3, ATF7IP, ATG4A, ATP6V1C1, AURKC, BACH1, BAHCC1, BCL2, BCL2L11, BCL9, BEX5, BNIP3L, BRWD3, BUB1, C14orf119, C14orf132, C4orf46, C7orf25, CAB39L, CADM2, CAMK2D, CAMKK2, CANX, CASP6, CBX1, CCDC117, CCDC141, CCDC177, CCNB1, CCNG1, CCNG2, CCNY, CD37, CDC27, CDC42EP5, CDIN1, CDK1, CDKL2, CDON, CENPI, CENPL, CEP55, CEP57L1, CFL2, CHUK, CIMAP3, CKAP2L, CKS2, CLVS2, CMBL, CNTFR, COIL, COL2A1, COL3A1, COPS2, CREB1, CREBRF, CRISPLD2, CTDSPL2, CXXC4, CYB5R4, CYP2B6, DAB2, DACH1, DCDC1, DCTN6, DCX, DDHD2, DDI2, DDIT4L, DEPDC1B, DGKK, DIP2B, DLGAP5, DLK1, DLL1, DMAC1, DMXL2, DNAJA1, DNAJC6, DYM, ECT2, EDNRB, EIF2AK2, EIF3CL, EMSY, EMX2, ENC1, EPHA3, ERCC4, ERCC6, ERCC6L, ERV3-1, ESCO2, ESRRG, EVI5, EXOC6, EYA3, F8, FABP7, FANCB, FANK1, FBLN7, FBXO16, FBXO3, FBXO33, FCHSD2, FEZF2, FGF3, FILIP1, FMN1, FOXG1, FRG1, FRMPD3, FSTL5, G2E3, GAD2, GAREM1, GAS2L3, GATM, GBX2, GEM, GLDN, GLYATL1, GNAI1, GPRIN1, GPSM2, GREB1L, GSK3B, GSTM3, GTF3C3, GUCY1B1, HCFC2, HECA, HELZ, HES2, HES5, HHEX, HMGCS1, HNRNPA1L3, HOMER1, HPSE2, HSDL2, HSPA1L, HSPA2, HSPA8, HYLS1, ID2, IDI1, IFIT1, IGFBP5, IL1RAPL1, IP6K3, IPO7, IRF8, JAKMIP1, JCAD, KANK4, KAT6A, KATNAL1, KCNAB1, KIAA0513, KIAA1586, KIAA1755, KIF11, KIF14, KIF20A, KIF20B, KIFC1, KLF13, KLHL14, KLHL24, KLHL4, KLHL8, KPNA2, KYAT3, L3MBTL3, LAMTOR3, LANCL1, LCOR, LCORL, LDAH, LDB2, LEF1, LEMD1, LHX2, LIX1L, LMO3, LRRC55, LRRN3, LRTOMT, LTA4H, LY75-CD302, LYPD3, LYPD6, LYRM4, LZIC, MAOA, MAP1LC3C, MAP2, MAP2K6, MAPK8, MBNL3, MED31, MEGF9, MESP1, METTL13, METTL14, MEX3B, MGAT5, MIB1, MICAL2, MID1, MLLT11, MLLT3, MMRN1, MN1, MOB1A, MSANTD3-TMEFF1, MSH6, MYT1, NASP, NBEA, NCAPG, NCOA6, NCOA7, NDRG1, NDUFA6, NEIL3, NF1, NFYA, NKX3-1, NOS2, NOS3, NPTX1, NR2F1, NSMCE2, NSUN3, NT5DC1, NUSAP1, OSBPL3, OSGEPL1, OTUB2, PABPC5, PAFAH2, PALM2AKAP2, PAPOLG, PAQR5, PATL1, PAX6, PBK, PCDHGC4, PCLAF, PDCD10, PDCD4, PDE12, PDK2, PECAM1, PHACTR1, PHF6, PKNOX2, PLAA, PLAGL1, PLCL2, PLCXD2, PLS3, PMF1-BGLAP, POLH, POU3F2, PPM1K, PPP1R3B, PPP2R3A, PRDM10, PRDM16, PRKAA1, PRSS23, PSD3, PTTG1, PUM2, PXMP4, PYGO1, QTMAN, RAB3C, RACGAP1, RADX, RAI1, RASL12, RBIS, RBM12, RBM12B, RBM24, RGL1, RLIG1, RLN2, RNASE1, RNASE4, RNGTT, RPL17-C18orf32, RPL36A, RPS10-NUDT3, RPS6KA5, RRM1, RRM2B, RSBN1, RSF1, RSPO3, RTF1, RTL1, RUMY4, SACK1D, SAMD5, SCML1, SEC23IP, SELENOP, SEMA3C, SESN1, SESN3, SF3A3, SGO2, SHC3, SHROOM2, SIK1, SIX3, SIX6, SLA, SLC12A1, SLC38A4, SLC39A7, SLFN11, SMAD4, SMIM24, SMS, SNRPD3, SOAT1, SORCS2, SOX1, SOX11, SOX9, SP4, SP8, SPATA31A7, SRR, SRSF12, ST13, ST3GAL6, ST8SIA4, STARD4, STAT1, STAU2, STMN1, STMN2, STON1, STXBP4, SULT1C4, SWT1, TACR1, TAMALIN, TBC1D19, TBC1D9, TC2N, TCAF1, TDRD7, TFCP2, TFDP2, TIAM1, TMEM35A, TMSB15A, TNFSF12-TNFSF13, TNPO1, TNRC6B, TOP2A, TP53INP1, TPTEP2-CSNK1E, TPX2, TRIM15, TRIM24, TRIM61, TRMT5, TRPM3, TSLIG3B, TTC33, TTF2, TTK, TUBA1C, TUBB4B, TUBD1, UBE2C, UBE2T, UBE2W, UNC5C, USP3, USP9X, VAMP4, VAX1, VGLL3, VPS41, WDR36, WDR49, WNT7B, YPEL2, ZBTB10, ZBTB16, ZBTB40, ZBTB41, ZEB1, ZEB2, ZFHX4, ZFP2, ZFP82, ZIC1, ZIC4, ZNF138, ZNF143, ZNF148, ZNF184, ZNF222, ZNF225, ZNF260, ZNF287, ZNF350, ZNF429, ZNF436, ZNF483, ZNF512, ZNF518B, ZNF521, ZNF567, ZNF624, ZNF649, ZNF658, ZNF680, ZNF699, ZNF730, ZNF85, ZSCAN20
Column: mmc3.xlsx-UP_-_p_05_FC_1_5-GeneID

Genes (1897): AARSD1, ABCA2, ABCA5, ABCA7, ABCA9, ABCB10, ABCB11, ABCB6, ABCB9, ABCC10, ABCC9, ABCD1, ABCD4, ABHD14A, ABHD14A-ACY1, ABHD15, ABO, ACADVL, ACAN, ACAP1, ACAP3, ACE, ACHE, ACOT11, ACP2, ACP5, ACP7, ACRBP, ACSL6, ACTA1, ACTN2, ACTN3, ACVR2A, ADAM11, ADAM15, ADAM33, ADAM8, ADAMTS10, ADAMTS13, ADAMTS14, ADAMTS15, ADAMTS17, ADAMTS8, ADAMTSL2, ADAMTSL4, ADAP1, ADCK2, ADCK5, ADCY3, ADCY4, ADCY6, ADCY9, ADGRB1, ADGRB2, ADGRD1, ADGRF1, ADGRV1, ADM, ADM2, ADM5, ADRA2B, ADRA2C, AEBP1, AGA, AGAP2, AGAP6, AGAP9, AGBL2, AGMO, AGPAT2, AGPAT3, AGRN, AHNAK, AIFM2, AIFM3, AIRE, AJAP1, AJM1, AKNA, AKR1E2, ALDH16A1, ALDH1A3, ALDH1L2, ALDH3B2, ALG1, ALG12, ALG3, ALG9, ALKBH6, ALPG, ALS2CL, AMBP, AMDHD1, AMDHD2, AMH, AMN, AMT, AMY2B, ANAPC7, ANGPTL4, ANKDD1A, ANKLE1, ANKRD11, ANKRD13D, ANKRD30BL, ANKRD54, ANKS3, ANKZF1, ANO8, ANO9, AOC2, AOC3, AP1G2, AP1M2, AP3B2, AP5Z1, APBB3, APCDD1, APCDD1L, APOE, ARFGAP1, ARFRP1, ARHGAP22, ARHGAP33, ARHGAP4, ARHGAP40, ARHGAP9, ARHGDIG, ARHGEF1, ARHGEF10L, ARHGEF16, ARHGEF17, ARHGEF33, ARMC5, ARSA, ARSD, ARVCF, ASB16, ASIC3, ASPG, ASPNAT, ASPSCR1, ATAD3B, ATAD3C, ATF5, ATF7-NPFF, ATG16L2, ATP10A, ATP13A1, ATP13A2, ATP1A3, ATP2A3, ATP2C2, ATP6AP1, ATP6V0B, ATP6V0C, ATP8B4, ATXN2L, ATXN7L2, AUP1, AVPR1B, B3GALT5, B3GAT3, B3GNT7, B3GNT9, B4GALNT2, B4GALNT4, B4GALT7, BAIAP2L2, BAIAP3, BAMBI, BBS5, BCAM, BCAN, BCAP31, BCAR1, BCAT2, BCL11B, BCS1L, BDH1, BDP1, BEST1, BGN, BICDL2, BMP7, BMP8A, BNC1, BORCS8, BRF1, BRICD5, BRSK1, BRSK2, BSCL2, BSG, BTBD17, BTBD6, C10orf143, C16orf54, C16orf89, C17orf107, C19orf33, C19orf44, C19orf47, C1QL4, C1QTNF1, C1QTNF12, C1R, C1S, C1orf122, C1orf159, C1orf210, C1orf35, C1orf94, C21orf58, C2CD2L, C2orf92, C3orf80, C8orf82, CABP1, CACNA1C, CACNA1D, CACNA1F, CACNA1H, CACNA2D3, CACNB1, CACNG8, CALCA, CALCB, CALHM2, CALML6, CAMSAP3, CAMTA2, CAPN10, CAPN11, CAPN12, CAPN15, CAPS, CARMIL2, CARMIL3, CARNS1, CASR, CATSPER2, CATSPER4, CBARP, CBS, CC2D1A, CCDC106, CCDC125, CCDC144A, CCDC154, CCDC159, CCDC17, CCDC18, CCDC184, CCDC194, CCDC24, CCDC74B, CCDC78, CCDC88B, CCER2, CCKBR, CCL27, CCN1, CCN2, CCN6, CCS, CD151, CD177, CD320, CD34, CD38, CD40, CD63, CD74, CD81, CD8B, CDC14C, CDC42BPG, CDC42EP1, CDC45, CDCP1, CDH15, CDH24, CDH3, CDHR4, CDK10, CDK11A, CDK3, CDK5RAP3, CDRT4, CDX4, CEACAM19, CEBPB, CEBPD, CEBPZOS, CEL, CELF6, CELSR1, CELSR3, CEMIP, CEMP1, CENATAC, CEND1, CENPT, CEP131, CEP170B, CERS4, CERS5, CES3, CFAP119, CFAP300, CFAP410, CFAP54, CFAP69, CFAP74, CFLAR, CFP, CFTR, CGAS, CGB7, CGN, CH25H, CHD5, CHGA, CHGB, CHIC2, CHP2, CHPF, CHRD, CHRNA10, CHRNA7, CHRNB1, CHST11, CHST12, CHST13, CHST14, CHST7, CHTF18, CIC, CIITA, CILP2, CIMAP1D, CLASRP, CLCN7, CLCNKB, CLDN1, CLDN15, CLDN3, CLDN7, CLEC2D, CLEC4A, CLEC4D, CLGN, CLN3, CLN6, CLPTM1, CLPTM1L, CLTCL1, CLU, CNKSR1, CNMD, CNNM3, CNOT12, CNPY3, CNTD1, CNTN1, CNTN2, CNTNAP1, CNTNAP3B, COCH, COL12A1, COL16A1, COL18A1, COL1A1, COL20A1, COL23A1, COL26A1, COL27A1, COL4A5, COL6A1, COL6A2, COL6A3, COL7A1, COL9A1, COL9A2, COL9A3, COMT, COMTD1, COQ4, CORO1A, CORO6, COX6B2, CPAMD8, CPNE7, CPSF1, CPT1A, CPT1B, CPT1C, CPXM1, CPXM2, CPZ, CRACR2B, CREB3L1, CRELD1, CRELD2, CRIPTO3, CROCC, CRTC2, CRX, CRYBG2, CSAD, CSF1, CSF2RA, CSF3R, CSPG4, CST3, CTF1, CTIF, CTRL, CTSA, CTSD, CTSF, CTSH, CTU1, CUL9, CXCL16, CXCR2, CYB561, CYB561A3, CYB5R1, CYB5R2, CYBA, CYBC1, CYP24A1, CYP26C1, CYP2C8, CYP2S1, CYP2U1, CYP3A5, CYP46A1, CYP4V2, CYSLTR1, DAGLB, DBN1, DCAF15, DCST2, DDIT3, DDR2, DDRGK1, DDX11, DDX49, DDX51, DENND2B, DENND4B, DENND6B, DEPTOR, DGAT1, DGAT2, DGCR2, DGCR8, DGKA, DGKQ, DHRS3, DHRS7B, DHX34, DIAPH1, DLG4, DLG5, DLK2, DLL3, DLL4, DMPK, DNAH1, DNAJA3, DNAJB12, DNAJC4, DNASE2, DND1, DNER, DNHD1, DNLZ, DNM1, DOC2A, DOC2B, DOCK2, DOCK6, DOCK9, DOK3, DOLK, DOLPP1, DOT1L, DPAGT1, DPEP1, DPF1, DPH7, DPP7, DRAM1, DRC4, DST, DTX3, DUS3L, DUSP8, DVL1, DVL3, E2F1, E4F1, EBF4, EBI3, ECEL1, ECHDC2, ECI1, ECM1, ECRG4, EDC4, EDEM2, EFNA1, EGFL6, EGFL7, EHBP1L1, EIF4E1B, ELL2, ELMO3, ELN, ELOVL1, EMC1, EMC10, EMC3, EMC7, EME2, EMILIN1, EMILIN2, EML2, EML3, ENG, ENKD1, ENO3, ENPP2, ENTPD8, ENTREP1, EOGT, EPCIP, EPDR1, EPHA1, EPHA10, EPHA2, EPHA8, EPHB6, EPHX1, EPHX3, EPS8L1, EPSTI1, ERFE, ERP29, ERVK3-1, ERVW-1, EVA1B, EVC2, EXOC3L1, EXOC3L2, EXOC3L4, F7, FADS3, FAIM2, FAM110D, FAM156A, FAM156B, FAM174A, FAM174C, FAM186A, FAM193B, FAM20A, FAM228B, FAM234A, FAM241A, FAM24B, FAM3A, FAM78B, FAM86B1, FANCA, FASTK, FAT1, FBF1, FBLL1, FBLN1, FBN3, FBRS, FBXL6, FBXO24, FBXO41, FBXO44, FBXO46, FBXW5, FCER2, FCGRT, FCHSD1, FDX2, FER1L5, FES, FGD5, FGF21, FGFR3, FHIP2B, FHOD1, FIBIN, FKBP10, FKBP11, FKBP2, FKBP6, FKRP, FLII, FLNA, FLNB, FLRT1, FLRT2, FLT4, FMNL1, FOXD3, FOXH1, FOXI2, FOXJ1, FOXL2, FOXL2NB, FRK, FSD1, FSD2, FSIP2, FURIN, FUT1, FXYD5, FXYD6-FXYD2, FZD9, G0S2, G6PC3, GAA, GABBR1, GADD45G, GAK, GAL, GALE, GALNS, GALNT18, GALNT3, GALNT4, GALNT6, GALR2, GALT, GAS2L1, GAS6, GATD1, GCNA, GDF15, GDPD3, GFRA2, GFRA3, GFUS, GGA1, GGT7, GHDC, GIGYF1, GIPR, GJA3, GJB2, GJC2, GLB1L3, GLI4, GNA14, GNA15, GNB3, GNPTG, GOLGA6L4, GOLGA6L9, GPAA1, GPC4, GPC5, GPR108, GPR137, GPR137C, GPR143, GPR37, GPR50, GPR68, GPR78, GPR82, GPSM1, GREP1, GRIK5, GRIN2C, GRIN2D, GRIN3B, GRINA, GRIP2, GRK2, GRM1, GRM4, GRN, GSAP, GSDMD, GSTT2B, GTF2H2, GTF2IRD2B, GTF3C1, GTPBP3, H2AC25, H2AC6, H2BC11, HACL2, HAGHL, HAPLN3, HAPLN4, HAUS5, HCN1, HCN4, HDAC10, HDAC7, HEXD, HEXIM2, HFE, HGS, HGSNAT, HHIP, HIC1, HIF3A, HINFP, HIP1R, HIRIP3, HIVEP2, HLA-A, HLA-DOA, HLTF, HM13, HMCN2, HOOK2, HPDL, HPSE, HRH3, HS3ST3B1, HS3ST4, HSD3B7, HSF4, HSPB6, HSPG2, HTR1A, HTR2C, HTR7, HTRA1, HTRA3, HYI, IAH1, ICA1L, ICAM1, ICAM3, ICAM5, ICOSLG, IDUA, IFI30, IFRD2, IFT172, IGDCC4, IGFBP6, IGFL4, IGSF10, IGSF21, IGSF22, IGSF8, IGSF9, IKBKE, IKBKG, IKZF3, IL11RA, IL17RA, IL17RB, IL17RC, IL18BP, IL20RB, IL27RA, IL2RB, IL34, ILDR1, INF2, INHA, INHBC, INHBE, INO80E, INPP5E, INPP5F, INPP5J, INPPL1, INSYN1, INTS1, INTS11, IQGAP2, IRAK4, ISM1, ITGA10, ITGA2B, ITGA3, ITGA5, ITGA7, ITGAM, ITGB4, ITGB5, ITM2C, JAG2, JAM2, JDP2, JMJD7-PLA2G4B, JMJD8, JPH4, KAT2A, KATNB1, KCNG1, KCNJ15, KCNK17, KCNK6, KCNMA1, KCNMB3, KCNN4, KCP, KCTD15, KIAA0319L, KIF12, KIF1A, KIF1C, KIFC2, KIFC3, KIRREL2, KLHDC7A, KLHL17, KLHL34, KLK10, KLK13, KLK14, KLK6, KLRG2, KMT2B, KMT5A, KMT5C, KREMEN2, KRI1, KRTCAP3, L1CAM, L3MBTL1, LAG3, LAMA3, LAMA5, LAMB2, LAMB3, LAMC2, LAMC3, LAMP1, LAMP3, LARGE2, LASP1NB, LAT, LAYN, LCAT, LCTL, LDHA, LDHD, LEAP2, LEFTY1, LEFTY2, LENG8, LETM2, LFNG, LGALS3BP, LGALS4, LGI4, LGMN, LHFPL5, LHX4, LIF, LIMCH1, LIMD2, LIME1, LIMS2, LMAN2, LMF2, LMNTD2, LOC102724560, LOXL1, LOXL3, LPAR2, LPCAT2, LPCAT4, LPIN3, LPL, LRCH4, LRFN1, LRFN2, LRFN4, LRG1, LRP1, LRP2BP, LRRC34, LRRC37A2, LRRC56, LRRC61, LRRC75B, LSMEM1, LSR, LTB4R, LTB4R2, LTBP2, LTBP3, LTBP4, LY6E, LY6G5B, LY75, LYPD1, LYPD6B, LYSMD4, MAB21L3, MACF1, MACO1, MAD2L2, MAFK, MAGED4B, MALL, MAMDC4, MAN1B1, MAN1C1, MAN2A2, MAN2B1, MAN2C1, MANEAL, MAP3K10, MAP3K12, MAP3K6, MAPK12, MAPK15, MAPK8IP2, MAPK8IP3, MATCAP1, MATK, MATN2, MATN4, MBD6, MBOAT7, MC1R, MCOLN1, MCOLN2, MCOLN3, MCRIP2, MCUB, MDK, MDN1, MEF2B, MEGF11, MEGF6, MEGF8, METTL17, METTL25B, MFAP2, MFAP4, MFGE8, MFSD6, MFSD6L, MGAT4B, MGAT5B, MIA2, MIA3, MIB2, MICAL1, MICAL3, MICALL2, MID2, MIGA2, MIIP, MIOX, MKX, MLKL, MLPH, MLXIPL, MMP17, MMP19, MMP23B, MMP25, MMP9, MNMIP1, MNS1, MOGAT3, MOGS, MOK, MORC4, MORN3, MOV10, MOXD1, MPDU1, MPPE1, MRGPRF, MRI1, MROH6, MRPL55, MS4A4E, MSANTD1, MSANTD2, MSLN, MST1, MST1R, MT-ATP8, MT-CO1, MT-CO3, MT-CYB, MT-ND1, MT-ND2, MT-ND3, MT-ND4, MT-ND4L, MTA1, MTHFS, MUC1, MUC19, MUS81, MUSTN1, MUTYH, MXRA5, MXRA8, MYBBP1A, MYBPC2, MYC, MYDGF, MYH3, MYH7B, MYL5, MYLK3, MYO15A, MYO15B, MYO18A, MYT1L, MZF1, NAALADL1, NAGK, NAGLU, NAGPA, NALF2, NAPRT, NAPSA, NAT14, NBEAL2, NCLN, NDOR1, NDUFAF1, NDUFS7, NECTIN2, NEDD4, NEGR1, NEIL1, NEURL4, NFASC, NFATC4, NFKB2, NFKBID, NFKBIE, NHERF4, NIBAN1, NIBAN3, NKAIN4, NKAP, NKPD1, NLGN2, NLGN3, NLRC5, NLRP10, NLRP6, NME3, NME8, NMUR1, NOMO2, NOMO3, NOXA1, NOXO1, NPDC1, NPEPL1, NPHS1, NPIPA1, NPIPA3, NPIPA7, NPIPB11, NPIPB12, NPIPB13, NPIPB15, NPIPB2, NPIPB3, NPIPB4, NPIPB5, NPIPB7, NPL, NPR1, NPR2, NPTXR, NRBP2, NRK, NSMCE1, NT5C, NT5M, NTN5, NTRK3, NUCB1, NUDT14, NUDT22, NXPH4, OBSCN, OBSL1, ODAD1, ODAD4, OGFOD2, OPLAH, OPRD1, OR14J1, OR1A1, OR52A1, OR5H6, OR6J1, OR9H1, ORAI1, ORAI3, OS9, OXCT2, OXER1, P2RX1, P2RX2, P2RX4, P2RX5, P2RY11, P3H1, P3H3, P3H4, P4HB, P4HTM, PABPC1L, PACC1, PACS2, PALM3, PAN2, PAPLN, PAQR6, PAQR7, PARM1, PARP12, PARP15, PARP6, PATL2, PAXX, PCDH1, PCDHA10, PCDHA7, PCDHB15, PCDHB3, PCDHB4, PCDHB5, PCDHGA10, PCDHGA12, PCDHGB4, PCDHGC3, PCK1, PCK2, PCNT, PCNX3, PCOLCE, PCSK1N, PCSK4, PCSK7, PDE6B, PDE8A, PDGFB, PDGFRB, PDGFRL, PDIA2, PDIA5, PDLIM2, PDLIM7, PDZD4, PERM1, PGAP3, PGAP6, PGGHG, PHETA2, PHF1, PHF21B, PHKG2, PHYHD1, PIANP, PID1, PIDD1, PIEZO1, PIF1, PIGB, PIGG, PIGL, PIGO, PIGQ, PIGT, PIGV, PIK3R6, PILRA, PILRB, PIP5KL1, PIPOX, PITPNM1, PITPNM3, PIWIL2, PJVK, PKD1, PKLR, PKMYT1, PKN3, PKP3, PLA2G4B, PLA2G6, PLAAT1, PLAC9, PLCB2, PLD3, PLEC, PLEKHG4, PLEKHG5, PLIN2, PLIN4, PLK3, PLOD1, PLOD3, PLPP2, PLPPR3, PLPPR4, PLTP, PLXNA3, PLXNB1, PLXNB2, PLXNB3, PMEPA1, PMP22, PNCK, PNMA3, PNMA6A, PNPLA2, PNPLA5, PNPLA7, PNPO, POFUT2, POLD1, POLRMT, POMC, POMT1, POMT2, PON3, PPIB, PPIC, PPOX, PPP1R12C, PPP1R16A, PPP1R36, PPP1R37, PPP1R3C, PPP2R3B, PPP6R2, PRDX4, PRELID3A, PRICKLE1, PRKAR1B, PRKCG, PRKCSH, PRNP, PROCA1, PROCR, PRODH, PROM2, PRPF40B, PRR16, PRR22, PRR7, PRRG3, PRRT2, PRSS12, PRSS27, PRSS50, PRSS53, PRSS8, PSD, PSD4, PSEN2, PSMB9, PTGFRN, PTH1R, PTK6, PTK7, PTPRCAP, PTPRU, PUS1, PVR, PWWP2B, PXDNL, PYCARD, QNG1, QPCTL, QRICH2, QSOX1, QTRT1, RAB11FIP3, RAB13, RAB40A, RABGGTA, RAD51AP2, RAD52, RAD9A, RANBP17, RAPGEF3, RARRES2, RASEF, RASGRF2, RASGRP2, RASGRP4, RASIP1, RASSF1, RASSF7, RBCK1, RBFOX3, RBM14, RCE1, RCN3, RCOR2, RDH13, RDH16, RDH5, REC8, RECQL4, RECQL5, REELD1, REEP1, REEP2, REEP4, REEP6, REG1A, RELB, RELL2, REPS2, REV3L, REX1BD, REXO1, RFNG, RFT1, RGL3, RGS11, RGS16, RHBDD3, RHBDF1, RHBDL1, RHOT2, RHPN1, RIC3, RNASE10, RNF128, RNF166, RNF187, RNF215, RNF224, RNF31, RNF32, RNFT1, RNFT2, RNPEPL1, ROBO3, ROGDI, RPN1, RPS6KA4, RPS6KL1, RPS9, RSKR, RSPO2, RSPO4, RTEL1, RUFY4, RUSF1, RYR1, RYR3, S100A6, S1PR2, SACK1E, SAMD10, SAMD11, SAMD4A, SAP25, SARS2, SATL1, SBF1, SBSPON, SCAMP4, SCAP, SCARB1, SCARF2, SCGB2B2, SCN11A, SCNN1A, SCNN1D, SCRIB, SCT, SDCCAG8, SDF4, SDSL, SEC14L4, SEC16A, SEC31B, SELENOO, SELENOS, SEMA3B, SEMA4B, SEMA4C, SEMA5B, SEMA6A, SERPINA10, SERPINE1, SERPINH1, SERPINI1, SETD4, SEZ6, SFI1, SFRP5, SGCE, SGCG, SGPP2, SGSM2, SGSM3, SH2B1, SH2D3A, SH2D6, SH3RF3, SHANK1, SHARPIN, SHC2, SHISA9, SHISAL2B, SHOX, SHOX2, SIAE, SIDT2, SIGIRR, SIGMAR1, SIN3B, SIRT7, SIT1, SLC10A3, SLC10A4, SLC12A9, SLC15A1, SLC15A2, SLC15A3, SLC16A13, SLC16A2, SLC16A6, SLC16A7, SLC16A8, SLC17A6, SLC17A9, SLC19A1, SLC1A3, SLC1A4, SLC1A5, SLC22A17, SLC22A31, SLC24A3, SLC24A4, SLC25A22, SLC25A28, SLC25A29, SLC25A43, SLC25A45, SLC26A1, SLC26A11, SLC26A6, SLC27A2, SLC27A4, SLC27A6, SLC29A1, SLC29A2, SLC2A10, SLC2A11, SLC2A4RG, SLC2A6, SLC2A8, SLC30A1, SLC30A2, SLC33A2, SLC35F6, SLC37A2, SLC38A10, SLC38A5, SLC38A6, SLC38A9, SLC39A1, SLC39A11, SLC39A13, SLC39A14, SLC39A4, SLC3A1, SLC3A2, SLC43A1, SLC43A3, SLC44A2, SLC44A3, SLC45A3, SLC46A3, SLC48A1, SLC49A3, SLC49A4, SLC4A10, SLC4A11, SLC4A2, SLC4A3, SLC51A, SLC52A1, SLC52A2, SLC5A6, SLC66A1, SLC66A2, SLC6A8, SLC6A9, SLC75A1, SLC7A10, SLC7A3, SLC7A5, SLC9A1, SLC9A3, SLC9A5, SLC9A8, SLCO4A1, SLIT2, SLITRK2, SMARCA2, SMARCC2, SMCO2, SMG9, SMIM31, SMIM5, SMPDL3B, SNAPC4, SNPH, SNTB1, SNX14, SOCS1, SOCS2, SOCS3, SOD3, SORBS3, SOX15, SP100, SP140, SPARC, SPATA20, SPDYE3, SPG7, SPIB, SPINK5, SPINT1, SPINT2, SPMIP1, SPNS1, SPOCK2, SPOCK3, SPON2, SPPL2B, SPSB3, SPTAN1, SPTBN1, SPTBN2, SPTBN5, SRCIN1, SREBF1, SRPK3, SRRM2, SSBP4, SSC5D, SSH3, SSR4, SSUH2, ST14, ST7L, ST8SIA3, STAC3, STAG3, STC2, STEAP4, STIM2, STING1, STK10, STK11IP, STK33, STK36, STOM, STOML1, STRA6, STRC, STS, STXBP2, SULT1A3, SULT1B1, SULT4A1, SUMF2, SUPT5H, SUSD5, SVOPL, SYBU, SYCP2L, SYCP3, SYDE1, SYN1, SYNGR1, SYNGR2, SYNGR3, SYP, SYPL2, SYT3, SYT4, SYTL1, SYVN1, SZT2, TAC1, TACR3, TAF1C, TAP1, TARBP1, TAS2R4, TAS2R5, TAT, TBC1D24, TBC1D3L, TBX6, TCAP, TCF24, TCF7, TCHH, TCIRG1, TCL1A, TCTA, TCTN1, TECPR1, TECR, TECTA, TEDC1, TEDC2, TEKTIP1, TELO2, TENM2, TES, TESK1, TEX264, TF, TFEB, TFPI2, TFR2, TGFA, TGFB1, THBS3, THBS4, THEM6, THNSL2, THSD4, THY1, TIMM44, TIMP4, TLCD1, TLCD4, TLE2, TLL2, TM6SF2, TM7SF2, TMBIM1, TMBIM4, TMC6, TMC8, TMCO6, TMED3, TMED9, TMEM114, TMEM121, TMEM121B, TMEM125, TMEM129, TMEM130, TMEM132A, TMEM145, TMEM151A, TMEM161A, TMEM163, TMEM175, TMEM179B, TMEM184A, TMEM191B, TMEM198, TMEM200B, TMEM200C, TMEM201, TMEM205, TMEM208, TMEM212, TMEM221, TMEM222, TMEM234, TMEM238, TMEM25, TMEM259, TMEM260, TMEM265, TMEM278, TMEM35B, TMEM37, TMEM39B, TMEM43, TMEM63A, TMEM74B, TMEM79, TMEM80, TMEM82, TMEM86B, TMEM87B, TMEM94, TMIE, TMPRSS3, TMUB1, TMUB2, TNFAIP2, TNFRSF12A, TNFRSF13C, TNFRSF1A, TNFRSF25, TNFRSF8, TNFSF11, TNK2, TNNI3, TNS2, TNXB, TOGARAM2, TOP6BL, TOR1A, TOR2A, TOR4A, TP53I13, TP53TG5, TPCN1, TPCN2, TPM2, TPRA1, TPRN, TPSD1, TRABD2A, TRAF1, TRAPPC14, TRIB3, TRIM17, TRIM41, TRIM46, TRMT2A, TRMT61A, TRMU, TRNP1, TRPM2, TRPM4, TRPM5, TRPV1, TRPV2, TRPV6, TSC2, TSC22D3, TSEN54, TSGA10IP, TSGA13, TSLIG3C, TSNARE1, TSPAN10, TSPAN15, TSPAN32, TSPAN4, TSPAN7, TSPAN9, TSPOAP1, TTBK1, TTC9B, TTLL2, TUBA3D, TUBB8, TUBG2, TUBGCP6, TVP23A, TXNRD2, TYK2, TYSND1, U2AF1L4, UACA, UBAP1L, UBR4, UBXN8, UCKL1, UCMA, UCP3, UGT3A2, ULK1, ULK3, UNC5B, UNC79, UNC93B1, UNKL, UPK3BL1, UPP1, UQCC3, USP43, USP6, UTF1, UVSSA, VAMP5, VAV1, VCAN, VCX, VEGFA, VILL, VPS13C, VPS9D1, VSIG10, VSIR, VWA1, VWCE, WASHC1, WDR13, WDR18, WDR27, WDR74, WDR76, WDR90, WDR97, WIPF3, WNT10B, WNT11, XKR7, XYLT2, YBX2, YIF1A, YIF1B, YIPF2, YJEFN3, YJU2B, YPEL4, ZACN, ZBTB47, ZBTB7B, ZC3H12D, ZCWPW1, ZDHHC11, ZDHHC12, ZDHHC15, ZDHHC21, ZDHHC22, ZDHHC24, ZDHHC4, ZFP36, ZFTRAF1, ZFYVE27, ZFYVE28, ZGLP1, ZIK1, ZMIZ2, ZMYND15, ZNF132, ZNF135, ZNF154, ZNF22, ZNF229, ZNF236, ZNF26, ZNF276, ZNF283, ZNF296, ZNF418, ZNF44, ZNF440, ZNF471, ZNF506, ZNF512B, ZNF544, ZNF558, ZNF585A, ZNF598, ZNF611, ZNF652, ZNF665, ZNF671, ZNF677, ZNF692, ZNF700, ZNF705D, ZNF76, ZNF787, ZNF789, ZNF839, ZNF865, ZNF93, ZNG1E, ZSCAN10, ZSWIM3, ZSWIM9
Column: mmc3.xlsx-DOWN_-_p_05_FC_75-GeneID

Genes (1419): AAGAB, AASDH, ABL2, ACBD7, ACRV1, ACYP1, ADAM12, ADAM19, ADAMTS6, ADAMTS9, ADD3, ADGRL2, AFF3, AGO3, AHCTF1, AHDC1, AKAP13, AKT3, ALDH1A2, ALDH1B1, AMER2, AMOT, AMOTL1, AMPH, ANGPT1, ANGPTL2, ANKMY2, ANKRD1, ANKRD12, ANKRD36C, ANKRD50, ANO2, ANO3, ANP32E, ANXA1, AP1M1, AP3M1, AP3M2, APAF1, APBA1, APBA2, APC2, APLNR, APOLD1, APPBP2, AR, ARB2A, AREL1, ARFIP1, ARHGAP11A, ARHGAP11B, ARHGAP15, ARHGAP19, ARHGAP24, ARHGAP28, ARHGAP32, ARHGAP5, ARHGEF26, ARHGEF39, ARID2, ARID5B, ARK2C, ARL15, ARL4C, ARL6IP1, ARMC1, ARMC2, ARNT, ARNT2, ARPIN, ARPP19, ARRDC3, ARRDC4, ARX, AS3MT, ASAP2, ASCL1, ASPH, ASPM, ASPRV1, ASXL1, ASXL2, ASXL3, ATAD5, ATF2, ATL2, ATMIN, ATP10D, ATP2B1, ATPSCKMT, AURKA, AURKC, B9D2, BABAM2, BACH1, BAHCC1, BAZ2B, BBS12, BCAP29, BCAT1, BCL2L11, BCL7A, BCL9, BCLAF1, BCO1, BCORL1, BLACAT1, BMI1, BMP5, BMPR1B, BNIP3L, BOC, BORA, BRD3OS, BRD8, BRIP1, BRMS1L, BTBD3, BTBD9, BTG2, BTRC, BUB1, BZW1, C14orf132, C1QTNF6, C1orf174, C1orf198, C1orf54, C21orf91, C2orf72, C3orf70, C4orf46, C5, C5orf24, C6orf118, C6orf141, C9orf43, C9orf72, CA2, CAB39L, CABLES2, CACNB3, CADM1, CALCOCO1, CALM2, CAMK1, CAMK1G, CAMK2D, CAMKMT, CAND1, CANX, CAP2, CAPN2, CAPN6, CARD8, CARF, CASP6, CASP7, CASP8AP2, CBFB, CBLB, CBX1, CBX2, CBX5, CBX8, CCBE1, CCDC102B, CCDC117, CCDC121, CCDC138, CCDC146, CCDC160, CCDC167, CCDC174, CCDC177, CCDC181, CCDC30, CCDC77, CCDC80, CCDC85C, CCDC92, CCNA2, CCNB1, CCNF, CCNG2, CCNY, CCSER2, CD37, CD82, CDC27, CDC5L, CDCA2, CDCA3, CDCA8, CDH10, CDH11, CDH2, CDH20, CDH6, CDIN1, CDK1, CDK14, CDKN1B, CDON, CEACAM21, CELF2, CEMIP2, CENPA, CENPC, CENPE, CENPI, CENPL, CENPQ, CENPV, CEP15, CEP152, CEP290, CEP350, CEP55, CEP57L1, CEP76, CEP97, CER1, CETN2, CFAP263, CFAP91, CFL2, CHD6, CHEK1, CHUK, CIP2A, CITED2, CKAP2, CKAP2L, CKS2, CLASP2, CLEC18B, CLEC19A, CLSPN, CLVS2, CMKLR2, CMTM3, CNKSR2, CNN3, CNTFR, CNTN2, CNTNAP2, CNTNAP3, CNTNAP3B, CNTNAP3C, CNTNAP5, COG6, COIL, COL2A1, COL3A1, COL4A6, COLGALT2, COMMD3, COMMD8, COPG2, CPNE4, CPS1, CRACD, CRB2, CRBN, CREB1, CREBRF, CRIPT, CROT, CSRNP3, CSTF2T, CSTPP1, CTDSPL2, CTNNA2, CTNND2, CTTNBP2NL, CWF19L2, CXCR4, CXXC4, CYB5R4, CYP26A1, CYP4F22, CYP7B1, DAB1, DAB2, DACH1, DBR1, DBX1, DBX2, DCAF1, DCAF12L2, DCAF16, DCAF7, DCBLD2, DCDC1, DCK, DCLK2, DCLRE1A, DCT, DCTN6, DCUN1D4, DDHD2, DDI2, DDIAS, DDIT4L, DDX47, DEK, DENND2A, DENND5B, DEPDC1, DEPDC1B, DERPC, DGKK, DHFR2, DHX32, DHX40, DHX8, DICER1, DIP2B, DIP2C, DIPK1C, DKK1, DLGAP5, DLK1, DLL1, DMBX1, DMD, DMRT3, DMRTA1, DMRTA2, DMRTC1B, DMXL2, DNA2, DNAAF11, DNAI3, DNAJA1, DNAJB1, DNAJC24, DNAJC6, DNAL1, DOCK10, DOCK7, DOP1B, DPH3, DPYSL3, DPYSL5, DRAXIN, DRC10, DRP2, DUSP11, DUSP4, DYDC2, DYNC1I2, DYNC2LI1, DYNLT2B, DYRK2, DYRK3, E2F7, EBF2, ECT2, EED, EEF1AKMT1, EEF1AKMT2, EFCAB11, EFCAB12, EFCC1, EFHC1, EFHD1, EFL1, EFNA5, EFNB1, EFNB2, EFR3B, EFTUD2, EGR1, EGR3, EIF1AD, EIF4E, EIF4EBP2, ELAPOR2, ELAVL4, ELOVL2, ELP4, EML1, EML4, EMSY, EMX2, EN2, ENC1, ENPP2, EOMES, EPB41, EPHA3, EPHA4, EPHA7, EPHB3, EPM2AIP1, EPS8, ERCC4, ERCC6, ERCC6L, ERV3-1, ESCO2, ESRRB, ETFRF1, ETV1, ETV3L, ETV5, EVI5, EXOC5, EXOC6, EXOC6B, EYA3, EYA4, F8, FABP7, FAM110B, FAM114A2, FAM161A, FAM161B, FAM167A, FAM168A, FAM181A, FAM217B, FAM222A, FAM229B, FAM53B, FAM89A, FAM89B, FANCB, FANCC, FANCI, FANK1, FARP2, FAT4, FBLN7, FBN1, FBXL14, FBXO10, FBXO16, FBXO21, FBXO3, FBXO33, FBXO4, FBXO43, FBXO5, FBXW2, FCHSD2, FDXACB1, FERMT2, FEZ1, FEZF1, FEZF2, FGF14, FGF17, FGF8, FGF9, FHIP2A, FHL1, FHOD3, FIGN, FIGNL2, FJX1, FKBP5, FLNC, FLRT3, FNDC3A, FOS, FOXB1, FOXB2, FOXG1, FOXO3B, FPGT, FRG1, FRMD3, FRMD4B, FRS2, FRYL, FRZB, FST, FUT8, FZD1, FZD2, FZD3, FZD5, G2E3, G3BP1, GABPA, GABRR2, GAD1, GAD2, GALNT10, GAN, GANC, GAREM1, GARRE1, GAS1, GAS2L3, GASK1B, GBX2, GDF10, GEM, GEMIN4, GFRA1, GGCT, GINS3, GK5, GKAP1, GLCCI1, GLDN, GLI3, GLIPR1, GLIS3, GLOD4, GLUD2, GNAI1, GNAQ, GNAZ, GNB4, GNE, GPATCH11, GPATCH2, GPC3, GPHN, GPR149, GPR153, GPR162, GPR85, GPRIN1, GPSM2, GRAMD1C, GREB1L, GREM1, GRK5, GRM3, GSC, GSK3B, GSTCD, GTF3C3, GTPBP8, GTSE1, GUCY1A1, GUCY1B1, H2AZ1, H2BW2, HAPLN1, HARBI1, HASPIN, HCFC2, HEATR5A, HEATR6, HECTD2, HECW2, HELZ, HES1, HES5, HESX1, HEY1, HIPK2, HJURP, HLCS, HMGA2, HMGB1, HMGB2, HMGCLL1, HMGCS1, HMGN2, HMGXB4, HNRNPA1L3, HNRNPH2, HNRNPR, HOMER1, HP1BP3, HPSE2, HSDL2, HSF2, HSP90AA1, HSPA8, ID2, ID3, ID4, IDI1, IER5L, IFIT1, IFIT5, IFT140, IFT52, IFT70A, IFT74, IFT81, IFT88, IGF2, IGFBP5, IKZF2, IL17RD, IL1RAPL1, ILDR2, INCENP, INSM2, INTS2, IPO5, IQCK, IRAG1, IRF8, IRS4, IRX1, IRX3, IRX5, ITGA4, ITPRID2, JCAD, KAT2B, KAT6A, KATNAL1, KATNBL1, KBTBD2, KBTBD4, KBTBD7, KCNH5, KCNK10, KCNT2, KCTD20, KDM3A, KDM3B, KDM5A, KIAA0232, KIAA0513, KIAA1586, KIAA1755, KIAA1958, KIF11, KIF14, KIF18A, KIF20A, KIF20B, KIF24, KIF25, KIF26B, KIF2A, KIF2C, KIF3A, KIF3B, KIF4A, KIFC1, KIRREL1, KLF12, KLHDC8A, KLHL13, KLHL15, KLHL23, KLHL24, KLHL8, KMT2E, KNL1, KPNA1, KPNA2, L3MBTL3, LAMTOR3, LANCL1, LCOR, LCORL, LDAH, LEF1, LEMD1, LGI1, LGR5, LHX2, LHX5, LHX9, LIMCH1, LIN52, LIX1, LIX1L, LMO1, LMO3, LMX1A, LNPK, LONRF3, LPAR1, LPAR4, LPAR6, LPIN2, LRIG3, LRP12, LRP2, LRRC20, LRRC4, LRRC49, LRRC4B, LRRC4C, LRRC55, LRRN2, LRRN3, LRTOMT, LXN, LYRM2, LZIC, LZTFL1, MAB21L2, MACROH2A2, MAD2L1, MAGI3, MAK, MAML3, MAN1A2, MAP1A, MAP1B, MAP2, MAP2K4, MAP2K6, MAP6, MAP7D2, MAPK10, MAPK11, MAPK4, MAPK8, MAPRE1, MATCAP2, MBNL2, MBNL3, MCM8, MDGA1, ME3, MECOM, MED13L, MED17, MED31, MED4, MEGF9, MEI1, MEIOC, MEIS2, MELK, MESP1, MEST, METTL13, METTL14, METTL25, MEX3B, MFAP1, MGA, MIB1, MID1, MIER3, MIS18BP1, MLLT3, MMRN1, MN1, MOB1A, MPDZ, MPHOSPH9, MPP7, MPPED1, MRTFB, MSANTD3-TMEFF1, MSH6, MSL2, MSL3, MSRB3, MSX2, MT1H, MTCL2, MTF1, MTM1, MVB12B, MVK, MYLK, MYO16, MYO1B, MYO3B, MYOM2, MYT1, NADK2, NANOS1, NASP, NAV1, NBN, NBPF8, NBPF9, NCALD, NCAM1, NCAPD2, NCAPG, NCAPH, NCKAP1L, NCOA2, NCOA3, NCOA6, NDP, NDST4, NDUFA6, NEBL, NECAB2, NEDD1, NEDD9, NEIL3, NEK2, NETO2, NEURL1B, NEUROD4, NEUROG2, NF1, NFIC, NFRKB, NFYA, NHLRC2, NIN, NIPSNAP3A, NKAIN3, NME5, NOS2, NOVA1, NPAS3, NPPB, NPY2R, NR1D2, NR2F1, NR2F2, NR6A1, NRCAM, NREP, NRG1, NRGN, NRIP1, NRXN3, NSD1, NSD2, NSMCE2, NSUN3, NTF3, NTN1, NTRK2, NUSAP1, NUTM2A, ODAD2, ODC1, OLFM3, OSBPL11, OSBPL6, OSBPL8, OSCP1, OTUB2, OTUD3, OTX1, OTX2, PACRGL, PAFAH2, PALLD, PAMR1, PANK1, PANK3, PAPOLG, PAPPA, PAQR3, PARP11, PARVA, PATL1, PAX2, PAX3, PAX6, PAX8, PBK, PBRM1, PCDH17, PCDH19, PCDHGB6, PCDHGB7, PCDHGC4, PCLAF, PCNA, PCSK1, PDCD4, PDCL, PDE10A, PDE12, PDIK1L, PDK2, PDS5A, PDS5B, PEG10, PEX2, PFKM, PGAP1, PGBD2, PGM3, PHACTR1, PHC2, PHF20L1, PHF6, PHOSPHO2, PIBF1, PIH1D2, PIK3C2B, PIK3R3, PIKFYVE, PIMREG, PKDREJ, PKN2, PKNOX2, PLAGL1, PLCD3, PLCH1, PLCL2, PLCXD2, PLEKHA8, PLEKHM3, PLK4, PLXNC1, PM20D2, PMF1-BGLAP, PNMA8A, PNPLA8, PNRC2, POGK, POLA1, POLD3, POLH, POLI, POLK, POMK, POU3F1, POU3F2, POU3F3, PPA2, PPIP5K2, PPM1D, PPP1CB, PPP1R17, PPP1R3C, PPP2R3A, PPP2R5E, PRDM10, PRDM16, PRDM2, PRICKLE2, PRKACB, PRKCE, PRRX1, PRSS23, PRTFDC1, PRTG, PRXL2A, PSD3, PTMS, PTN, PTPN11, PTPN13, PTPRD, PTPRO, PUM1, PUM2, PUS10, PUS7L, PXMP4, PYGO1, QTMAN, RAB11FIP2, RAB36, RAB8B, RAB9B, RACGAP1, RAD51B, RAD54L2, RAI1, RALGAPB, RALGDS, RALGPS2, RANBP6, RAPH1, RASA2, RASGRP1, RASSF10, RASSF2, RAX, RBBP4, RBBP5, RBBP9, RBL1, RBM12, RBM12B, RBM15, RBM23, RBM24, RC3H2, RCBTB2, RD3, RELN, RFK, RFX2, RFX3, RFX4, RFX7, RGL1, RGMA, RGS12, RGS4, RHOU, RIMBP3B, RIMS1, RIN2, RIPK4, RIT1, RLBP1, RLF, RLIG1, RLN2, RNASEL, RNF11, RNF152, RNF157, RNF169, RNF175, RNF182, RNF185, RNF217, RNGTT, RO60, ROR2, RP2, RPGRIP1L, RPH3A, RPL21, RPL36A, RPS10-NUDT3, RPS27L, RPS6KA3, RPS6KA5, RRM1, RSBN1, RSF1, RSPH4A, RSPO1, RSPO3, RTF1, RTKN2, RTL1, RTL5, RTL6, RTL9, RTN4RL1, RUMY3, RUMY4, RXRA, RXRG, S1PR1, S1PR3, SACK1D, SACS, SALL1, SAMTOR, SAP30L, SARM1, SAXO6, SCCPDH, SCD5, SCHIP1, SCML2, SCUBE1, SCUBE2, SCUBE3, SDK2, SEC24B, SEL1L, SEMA3C, SEMA5A, SENP1, SENP5, SERTAD2, SESN1, SESN3, SESTD1, SETBP1, SEZ6, SEZ6L, SF3A3, SFRP4, SFXN1, SGO1, SGO2, SH2D1A, SH3PXD2B, SHC3, SHCBP1, SHISA2, SHISAL1, SHLD1, SHPRH, SHROOM3, SIN3A, SIPA1L2, SIX3, SIX6, SKIDA1, SKP1, SKP2, SLAIN2, SLC26A2, SLC35G1, SLC5A3, SLCO1A2, SLIT1, SLITRK1, SMAD1, SMAD4, SMAD5, SMAD6, SMARCA1, SMARCAD1, SMC1A, SMC2, SMCR8, SMIM32, SMOC1, SMYD2, SNAI2, SNAPC3, SNCAIP, SNIP1, SNN, SNRK, SNTB2, SNURF, SNX4, SOAT1, SOCS6, SORBS2, SORCS1, SORCS2, SOS2, SOX1, SOX11, SOX2, SOX21, SOX5, SOX6, SOX9, SP3, SP4, SP5, SP8, SP9, SPA17, SPATA17, SPATA18, SPATA31A7, SPATA6, SPICE1, SPON1, SPOP, SPRY1, SPRY2, SPRYD3, SRCAP, SREK1, SRGAP2, SRR, SRSF12, SSH1, ST13, ST3GAL6, ST6GALNAC5, ST8SIA2, ST8SIA4, ST8SIA6, STARD4, STAT1, STIL, STK17B, STK4, STMN1, STMN2, STOM, STON1, STON2, STOX1, STRN3, STXBP4, SUFU, SULF1, SULT1C4, SUV39H2, SWT1, SYDE2, SYT11, TAB3, TAF1A, TAF5, TAGLN3, TAMALIN, TAOK1, TBC1D19, TBC1D5, TBC1D9, TBK1, TBL1X, TBR1, TCAF1, TCEAL7, TCF12, TCF4, TCHP, TCIM, TEAD1, TEKT2, TENM3, TENM4, TET2, TFCP2, TFIP11, TGFBR1, TGFBR3, TGFBRAP1, THAP12, THAP5, TIA1, TIAM1, TIGD6, TIPARP, TLE4, TMCC1, TMEM106C, TMEM123, TMEM14A, TMEM169, TMEM170B, TMEM231, TMEM35A, TMEM60, TMEM74, TMEM88, TMPO, TMSB10, TMSB15A, TMSB15B, TMTC2, TNC, TNFAIP8, TNFRSF11B, TNFRSF19, TNNI3, TNPO1, TNRC6B, TNS3, TOP1, TOP2A, TOX3, TP53BP2, TP53I11, TP53INP1, TPBG, TPGS2, TPX2, TRANK1, TRDMT1, TRH, TRIL, TRIM17, TRIM33, TRIM61, TRIP11, TRPM3, TSHZ2, TSLIG3B, TSNAX, TSPAN11, TSPAN18, TTC12, TTC28, TTC3, TTC33, TTF2, TTK, TUBA1A, TUBA1B, TUBB, TUBB4B, TUBD1, TUBGCP4, TULP4, TWF1, TYMS, UBA6, UBE2C, UBE2T, UBE2W, UBE3D, UBQLN4, UBTD2, UFC1, UHRF1, ULK2, UNC5C, USP1, USP3, USP30, USP37, USP42, USP49, USP6NL, VAMP4, VAT1L, VAX1, VBP1, VEZF1, VIM, VPS26A, VPS35, VPS36, VPS41, VSNL1, VSX2, VWF, WASF3, WASHC3, WBP4, WDCP, WDR3, WDR31, WDR35, WDR36, WDR48, WDR70, WLS, WNK3, WNT5B, WNT7B, WNT8B, WWOX, XKR5, XRN1, YAF2, YOD1, YPEL1, ZBBX, ZBED4, ZBED6, ZBTB10, ZBTB12, ZBTB16, ZBTB21, ZBTB26, ZBTB33, ZBTB37, ZBTB40, ZBTB41, ZBTB43, ZBTB49, ZBTB5, ZBTB6, ZC3H12B, ZC4H2, ZDBF2, ZEB1, ZEB2, ZFHX4, ZFP14, ZFP30, ZFP37, ZFP69B, ZFX, ZIC1, ZIC4, ZKSCAN8, ZMAT3, ZNF106, ZNF117, ZNF136, ZNF143, ZNF148, ZNF17, ZNF197, ZNF20, ZNF214, ZNF225, ZNF25, ZNF260, ZNF285, ZNF287, ZNF319, ZNF343, ZNF350, ZNF407, ZNF429, ZNF432, ZNF436, ZNF438, ZNF445, ZNF484, ZNF503, ZNF512, ZNF516, ZNF518B, ZNF521, ZNF567, ZNF57, ZNF583, ZNF585A, ZNF608, ZNF618, ZNF624, ZNF629, ZNF658, ZNF664, ZNF670, ZNF680, ZNF699, ZNF704, ZNF710, ZNF730, ZNF77, ZNF823, ZNF83, ZNF850, ZSCAN12, ZSCAN20, ZSCAN23, ZSCAN9, ZSWIM6, ZYG11B
Column: mmc4.xlsx-UP_-_p_05_FC_1_5-GeneID

Paper: PMC12440709
